Gene lists read by software from the paper's tables and supplementary files (Rummagene). Names were converted to human gene symbols, whatever the organism studied; row order is not kept.

Genes (202): ACADVL ACAN AFF3 ALPL AMPD3 ANKRD11 ARHGAP25 ATP6V0A2 B4GALT7 BANF1 BMP2 BMPR1B BNIP1 CDC6 CDH11 CDK10 CDT1 CHST3 CIITA CLCF1 CLCN7 COG4 COG5 COL10A1 COL11A1 COL11A2 COL1A2 COL27A1 COL2A1 COL6A1 COL6A2 COL9A1 COMP CPT2 CRLF1 CSF1R CTDP1 CTSK CWC27 CYP26B1 DES DLX5 DLX6 DMPK DNA2 DNM2 DNMT3A DSE DYM DYSF EFTUD2 ELMO2 ENPP1 ERCC1 ERCC2 ERGIC1 EXOC6B FAR1 FBLN1 FBN2 FDX2 FGFR3 FTO FZD2 GALNS GBA1 GDF5 GDF6 GHR GLIS3 GNPTG GRK2 GSC HADHA HSPG2 HTRA1 IARS2 IDUA IFT140 IFT172 IHH IL11RA ISCU KIF22 KIF5B KIFBP KLHL40 KYNU LBR LIFR LMNA LMX1B LTBP1 LTBP3 MANBA MAP2K1 MASP1 MATN3 MEOX1 MGP MSTN NF1 NFKBIL1 NHEJ1 NKX2-1 NKX2-5 NKX3-2 NOG NOTCH2 NPPC NRAS NSD1 NT5E OBSL1 PCNT PDGFRB PFKM PGAM2 PGM3 PHGDH PIK3R2 PLEC PLEKHM1 PLOD2 POC1A POLR1C POLR3A POMGNT1 POR PRKACB PRKG2 PTCH1 PTDSS1 PTHLH RAF1 RBPJ RFLNA RIPPLY2 RPGRIP1L RPL13 RUNX2 SALL4 SAMD9 SCUBE3 SERPINF1 SF3B2 SFRP4 SKI SLC26A2 SLC2A10 SLC34A1 SLC35B2 SLC39A13 SLC4A2 SMAD3 SMAD6 SMARCA4 SMARCE1 SOST SOX9 SQSTM1 SRCAP SRD5A3 SYNE1 TBX15 TBX3 TBX4 TBX5 TBX6 TCOF1 TFAP2B TGFB1 THPO TIA1 TMEM165 TMEM70 TNFRSF11A TNFSF11 TNNT1 TP63 TPM3 TRAIP TREM2 TRIM32 TRIM37 TSHB TXNL4A UBE3B UMOD VAC14 VANGL1 VDR VPS33A VPS33B WDR35 WDR73 WNT3 WNT5A WNT6 WNT7A ZEB2 ZNF469
Column: 41586_2025_8771_MOESM3_ESM.xlsx-ST13-Unnamed_29

Genes (57): AARS1 ALAD ATP1A1 CAPN1 CDK5 CLCF1 CLCN6 COA8 COMP CRLF1 DNAJB2 DNM2 DNMT1 EGR2 FDX2 GBF1 GDAP1 GJC2 GMPPA HADHA HLA-DQB1 HLA-DRB1 HPDL IARS2 IBA57 ITPR3 JPH1 KLC2 LIFR LMNA LRSAM1 MADD MCM3AP MFN2 MPV17 MTMR2 MTRFR MYORG NGF NTRK1 NUDT2 PDCD1 PEX10 PGM3 PNPT1 POLG PTRH2 SAMD9L SBF2 SCYL1 SDHA SLC30A10 SLC5A6 SOX10 STUB1 TUBB3 VPS13D
Column: 41586_2025_8771_MOESM3_ESM.xlsx-ST13-Unnamed_30

Genes (90): ACAN ADRA1A AMIGO3 ANAPC4 AOC1 APOE ARL14EP ARMC12 ASTN1 ASTN2 BMP6 C1D C1orf167 CACNA2D3 CHRNA3 CHRNA5 CLIC5 CLOCK CYP19A1 CYP1A2 CYP2B6 CYP2D6 DCDC1 DYNC1I1 ECM1 ENPP1 ESR1 FKBP5 FOXP2 GCH1 GDF5 GSDMC HCRTR2 HIC1 HTRA1 ICAM1 ILRUN IQGAP1 IRAG1 KCNN3 KDR LTA MAP2K1 MEF2D MLLT10 MPPED2 MTHFR MYD88 NANOS2 NCOR2 NF1 NFKBIL1 NMT1 NOS3 NR3C1 NSD1 NTRK1 PATJ PAX5 PEDS1 PHF20 POLR1C POMC PRKN PTGS1 RABGAP1L RNF123 RUNX2 SERPINA6 SIGMAR1 SLC39A8 SLC6A3 SMAD3 SMG6 SOX5 SPOCK2 STAG1 SYNE1 TAAR1 TAAR2 TGFB1 TIPIN TLR4 TMEM165 TNF TNFRSF1B UTS2 VDR VEGFA WWP2
Column: 41586_2025_8771_MOESM3_ESM.xlsx-ST13-Unnamed_31

Genes (1339): AADAC AAK1 AARS1 AARS2 AASS ABCA5 ABCB8 ABCB9 ABCC10 ABCE1 ABHD16A ACACB ACADVL ACAN ACKR2 ACP1 ACP2 ACSM1 ACTN3 ACVR2B ADAM23 ADAMTS2 ADAMTS6 ADAMTSL3 ADAR ADARB1 ADD2 ADGB ADGRB1 ADIPOR1 ADK ADM ADRA1A AEBP2 AFF3 AGBL5 AGTRAP AHSG AIF1 AKAP11 AKAP19 AKAP7 AKNA AKR1A1 AKTIP ALAD ALDH1A2 ALDOA ALOX15B ALPK3 ALPL AMN AMPD1 AMPD3 ANGPTL2 ANK1 ANKIB1 ANKRD11 ANKS1A ANTXR1 AP4E1 APH1A APLF APOC4 APOE APRT AQP9 ARG1 ARHGAP15 ARHGAP25 ARHGAP26 ARHGDIB ARHGEF2 ARHGEF3 ARID3B ARL17A ARL17B ARL3 ARNT ARPC2 ASAP1 ASB16 ASB2 ASCL4 ASGR1 ASGR2 ASH1L ASIC3 ASPHD1 ASXL2 ATG4B ATG7 ATG9A ATP1A1 ATP2B1 ATP2B4 ATP5MGL ATP6V0A2 ATP6V1B1 ATP8B2 ATP8B4 ATXN7L3 B9D2 BAG5 BAIAP2L2 BANK1 BANP BAP1 BATF2 BAX BCAP29 BCKDHA BCL3 BCL6 BCL6B BCS1L BGLAP BIRC5 BLK BLM BLOC1S3 BMAL1 BMI1 BMP10 BMP2 BMP3 BMP5 BMP6 BMPR1B BNC2 BNIP1 BNIP3L BOD1 BOK BRD2 BRD9 BRWD1 BSN BSPRY BTBD16 BTBD2 BTG2 BTN2A2 C10orf120 C1QTNF4 C1orf21 C2CD3 C3orf70 C9orf43 CACNA1H CACYBP CADM1 CADPS2 CAMK2G CANX CAPN1 CARM1 CASQ2 CBFA2T3 CCDC127 CCDC154 CCDC166 CCDC33 CCDC92 CCL19 CCL21 CCL24 CCN2 CCND3 CCP110 CCR7 CD207 CD2BP2 CD300LG CD68 CD74 CD8B2 CDC26 CDC37L1 CDC42 CDC50A CDCP2 CDH11 CDH23 CDK10 CDK6 CDO1 CDSN CDX1 CEACAM4 CEACAM5 CEBPB CEP57 CERS1 CERS6 CGREF1 CGRRF1 CHAD CHD2 CHD9 CHI3L1 CHIT1 CHPF CHRD CHRNA3 CHRNA4 CHRNA5 CHRNB2 CHRNG CHST10 CHST15 CHST3 CHURC1 CIB2 CIITA CISD2 CKB CKM CLCF1 CLCN2 CLCN7 CLDN16 CLEC10A CLEC3A CLEC4F CLIC5 CLOCK CLPTM1 CLPTM1L CLUH CMKLR1 CNIH2 CNNM2 CNOT4 CNPPD1 CNTFR COG4 COG5 COL10A1 COL11A1 COL11A2 COL12A1 COL18A1 COL19A1 COL1A2 COL27A1 COL2A1 COL3A1 COL5A2 COL6A1 COL9A1 COLGALT2 COMMD3 COMP COQ8A CORO1A CORO1C CPA1 CPEB4 CPNE7 CPS1 CPT2 CRABP1 CRIM1 CRIP3 CRTC1 CRTC3 CSDE1 CSF1R CSF3 CSK CSNK1G2 CST6 CTBS CTSH CTSK CTSS CTU2 CUEDC2 CUZD1 CWC27 CXADR CXCR1 CXCR2 CYB5D1 CYB5R3 CYBA CYP11A1 CYP11B1 CYP11B2 CYP17A1 CYP19A1 CYP1A1 CYP26B1 CYP2D6 CYP2F1 CYRIB CYTH2 DAG1 DAW1 DBN1 DBNL DCAF12 DDC DDR1 DDX19B DDX41 DEF6 DELE1 DES DGKE DHX40 DIP2A DIS3L2 DISP3 DLG4 DLK1 DLX5 DLX6 DMBT1 DMPK DMXL2 DNAAF3 DNAH2 DNAI1 DNAJB4 DNAJC2 DNAJC5 DNASE2B DNM2 DNMT1 DNMT3A DOK3 DOT1L DPH1 DPP3 DRC1 DSP DUSP1 DUSP3 DVL2 DYM DYSF EBF2 ECE1 ECEL1 ECM1 ECRG4 EDC3 EDEM3 EEF1A2 EEF1B2 EEF1D EEF1E1 EFEMP1 EFEMP2 EFNA1 EFR3B EFTUD2 EGR2 EHBP1L1 EHD1 EIF1AD EIF2AK2 EIF2B5 EIF4G1 EIF4G2 ELF1 ELL2 ELMO1 ELOVL3 EMP2 ENHO ENPP1 ENPP3 ENPP4 EPC1 EPDR1 EPHX1 ERAP1 ERBB2 ERCC1 ERCC2 ERCC6L2 ERG ERLEC1 ERRFI1 ESR1 EXOC3L2 EYA2 EYA4 FAM13A FAM167A FAM219A FAM53A FANCA FANCI FANCL FAR1 FARP2 FASTK FBLN1 FBN2 FBXO10 FDPS FDX2 FERMT1 FES FGF18 FGF21 FGFR3 FGFR4 FGFRL1 FGL2 FHL2 FKBP8 FMNL1 FMOD FNDC4 FNTB FOSL1 FOXC1 FOXF2 FOXO1 FOXP2 FST FTL FTO FUBP1 FURIN FUT2 FUT8 G6PC2 G6PC3 GADD45B GALT GAREM1 GBA1 GBX1 GDAP1 GDAP2 GDF1 GDF5 GDF6 GFPT1 GFPT2 GFUS GHR GHRH GIGYF2 GIMAP1 GIMAP4 GIMAP5 GIMAP6 GIN1 GJC1 GJC2 GK5 GKN1 GKN2 GLMP GMDS GMPPA GNB1 GNG5 GNPDA1 GNRH1 GON4L GP2 GP6 GPBAR1 GPR21 GPR4 GPR87 GPX1 GRB10 GRHPR GRIN2D GRK2 GRK6 GRN GSC GSDMA GSDMC GSDMD GSTCD GTPBP2 GUCY2C GYS1 H1-4 HADHA HADHB HAX1 HBP1 HCAR1 HCRTR2 HDAC11 HDAC3 HDAC7 HDAC9 HDC HDDC3 HERC6 HEXIM1 HFE HHATL HHIP HIC1 HIF3A HIP1 HIRIP3 HK3 HLA-DMA HLA-DOA HLA-DOB HLA-DQB1 HLA-DQB2 HLA-DRB1 HMGA1 HMGA2 HMGXB3 HMX2 HMX3 HNRNPH1 HOPX HOXB1 HOXB2 HOXB3 HOXB4 HOXB5 HOXB6 HOXB7 HOXB8 HOXB9 HPS6 HRC HRH1 HSD17B14 HSPG2 HTRA1 HYDIN ICAM1 IDUA IFI30 IFT140 IFT172 IFT25 IHH IKBKB IKZF1 IKZF3 IKZF5 IL11RA IL12RB1 IL17C IL20RB IL31 IL34 IL6R ILF3 ILRUN INHA INPP5D IQGAP1 IRAG1 IRAK3 IREB2 IRGM IRX3 ITGA11 ITGA2B ITGA9 ITGAL ITGB2 ITGB3 ITPR3 JMJD1C JMJD4 JMJD8 JPH1 JSRP1 JUND KAT6A KCNE3 KCNG2 KCNIP1 KCNJ13 KCNMA1 KCNMB4 KCTD10 KCTD9 KDELR1 KDM2B KDM6B KDR KIF13A KIFBP KLF16 KLF4 KLHL12 KLHL14 KLHL27 KLHL40 KLHL42 KNOP1 KRIT1 KYNU LACTB LAMB2 LAMC1 LAMC2 LANCL1 LAPTM4A LAX1 LBR LDB1 LDLR LEFTY1 LEFTY2 LEMD2 LGALS1 LGALS2 LGALS3 LIFR LMBRD1 LMNA LMX1B LRIG3 LRP2 LRRC10 LRRC25 LSS LST1 LTA LTAP1 LTB LTBP1 LTBP3 LTC4S LURAP1 LY6E LY86 LY96 LYPD2 LYPLAL1 LYVE1 MAEA MAML1 MAMSTR MAN2C1 MANBA MAP2K1 MAP2K5 MAP2K6 MAP3K11 MAP3K14 MAPK11 MAPK3 MAPK6 MAPK9 MAPRE3 MARK4 MASP1 MAST2 MATN3 MBIP MBNL1 MBTD1 MC4R MCL1 MCM3AP MDFI MDFIC ME1 MED20 MED23 MED24 MEF2C MEF2D MEIS1 MEOX1 MEP1B MEST METRN MFGE8 MFN2 MFNG MGAT4B MGAT5 MGP MICAL2 MICU1 MKRN2 MLLT10 MLXIP MMAB MMACHC MMP24 MN1 MNT MOCS2 MORF4L1 MPI MPIG6B MPPED2 MPV17 MPV17L2 MRAP2 MRPS35 MSH5 MSI2 MSL1 MST1 MST1R MSTN MTCH2 MTERF3 MTERF4 MTHFR MTMR9 MUS81 MYBPC3 MYD88 MYL11 MYL4 MYL7 MYL9 MYO5A MYO6 MYOG MYPN MYT1 MYZAP NAA38 NCF2 NCOA1 NCOA3 NCOA6 NCOR2 NCR1 NDC1 NDFIP1 NDNF NDRG3 NDST1 NDST2 NDUFS3 NEBL NEGR1 NEIL1 NELFA NEU2 NEURL4 NEXN NF1 NFAM1 NFAT5 NFATC1 NFATC2 NFE2L1 NFKB1 NFKB2 NFKBIE NGF NHEJ1 NHLH2 NHLRC1 NIBAN1 NISCH NKX2-1 NKX2-5 NKX3-2 NLRP9 NME1-NME2 NME2 NMNAT2 NMT1 NMU NOG NOS3 NOTCH2 NPAS4 NPEPPS NPM1 NPPA NPPB NPPC NR1D1 NR1H3 NR3C1 NRAS NRBP1 NRP2 NSD2 NT5E NTRK1 NUCB1 NUDT7 NUP210 OBSCN OBSL1 OCSTAMP OGDH OPA3 OPRL1 ORAI1 ORM1 ORM2 ORMDL3 OSMR OTUD7B OXSR1 P2RY13 PACSIN1 PANX2 PAPPA PARD3B PARK7 PARVA PASK PAX5 PAX9 PBRM1 PBXIP1 PC PCNT PCSK1 PCTP PDCD1 PDGFRB PDLIM7 PDPR PDXP PEDS1 PELI3 PEX1 PFKM PGAP3 PGLYRP1 PGM3 PHF20 PHF21B PIAS1 PIEZO1 PIGN PIK3CG PIK3R1 PITPNM1 PITX3 PKLR PLA2G6 PLAT PLAU PLCD1 PLEC PLEKHA1 PLEKHA5 PLEKHM1 PLEKHO1 PLOD1 PLSCR1 PLXNB2 PLXNC1 PMAIP1 PNPT1 POC1A POLB POLD4 POLE3 POLG POLH POLM POLR1E POLR3A POMC POMGNT1 POR PPARD PPARGC1B PPM1D PPM1M PPM1N PPP1R13B PPP1R13L PPP1R15A PPP1R3A PPP2R2A PPP3R1 PPP4C PPP5C PRDM4 PRDM5 PRDX1 PRKAG3 PRKCD PRKCE PRKCZ PRKD3 PRKG2 PRKN PROCR PRPF3 PRR7 PRRT2 PRSS3 PRSS35 PRSS55 PRSS56 PSAP PSCA PSD PSEN2 PSMB8 PSMB9 PSME4 PTCH1 PTDSS1 PTGS1 PTH PTHLH PTPMT1 PTPN1 PTPN12 PTPN9 PTPRB PTPRCAP PTPRJ PTPRN PTPRZ1 PTRH2 PTTG1IP PVR PXYLP1 PYCR2 PYGO2 PYY QKI QPCTL QPRT QRICH1 RAB24 RAB28 RAB3IP RABGAP1 RAD23B RAF1 RANBP17 RAP1GAP RAPGEF3 RAPSN RARA RARRES2 RASGRP3 RAVER1 RBL1 RBL2 RBM22 RBM4 RBPJ RC3H2 RCAN2 RCCD1 RCE1 REG1B REG3G RELA RELB RELN REP15 RER1 RERE RETREG2 REV1 RFT1 RGL1 RGMA RGS3 RHOA RHOF RHOT2 RICTOR RING1 RIPPLY2 RIT1 RLBP1 RNASEH2B RNASEH2C RNF114 RNF135 RNF14 RNF148 RNF169 RNF40 RPA1 RPAP3 RPE65 RPGRIP1L RPL10A RPL12 RPS14 RPS27L RPS6KB1 RREB1 RSAD1 RSPH9 RTEL1 RTN2 RTP4 RUMY2 RUNX2 RUSC1 RUVBL2 RWDD1 RWDD2A RXFP4 S1PR2 S1PR5 SAC3D1 SACK1H SALL3 SALL4 SAMD4A SAMD9L SAMHD1 SAPCD1 SBNO1 SC5D SCAMP5 SCARB1 SCARF1 SCGN SCUBE3 SCYL1 SDC1 SDHAF3 SEC16B SELENOP SELPLG SEMA3G SEMA4A SENP1 SENP2 SERPINA1 SERPINA3 SERPINA6 SERPINF1 SETD1B SETDB1 SFRP4 SGCE SGO1 SH2D2A SH3TC1 SH3YL1 SHC1 SIPA1 SKAP1 SKI SKIDA1 SLA2 SLC11A1 SLC12A2 SLC13A3 SLC13A4 SLC17A1 SLC19A1 SLC19A3 SLC20A2 SLC25A21 SLC25A39 SLC25A42 SLC26A1 SLC26A2 SLC26A4 SLC29A1 SLC29A2 SLC2A10 SLC2A4 SLC31A1 SLC34A1 SLC35F6 SLC39A13 SLC39A8 SLC40A1 SLC43A2 SLC48A1 SLC4A1 SLC4A2 SLC5A6 SLC6A3 SLC7A5 SLC9A8 SLC9B1 SLC9B2 SMAD3 SMAD6 SMAD7 SMAP1 SMARCA4 SMARCD3 SMG6 SNAP47 SNCB SNRK SNX13 SNX15 SOCS1 SOCS2 SOCS3 SORL1 SOST SOX15 SOX18 SOX5 SOX7 SOX8 SOX9 SP6 SPATA2 SPATA31F3 SPDEF SPDYE1 SPDYE9 SPEG SPG7 SPHK2 SPI1 SPON2 SPPL2A SPRY2 SPRY4 SPTB SPTBN2 SQSTM1 SRR SSR1 SSR2 SST ST3GAL2 ST6GAL2 STAG1 STARD3NL STAU2 STK36 STK39 STRBP STUB1 STX7 SUCNR1 SUFU SULF2 SYNE1 SYVN1 TAAR6 TAAR8 TACC3 TAP1 TAP2 TAPBP TAX1BP1 TBC1D10C TBC1D2B TBKBP1 TBX10 TBX15 TBX18 TBX21 TBX3 TBX4 TBX5 TBX6 TCEA2 TCF20 TCF4 TCOF1 TEAD1 TEAD3 TEFM TENT5C TERT TET1 TET2 TEX261 TFAP2B TGFA TGFB1 THBS3 THPO THRA TIA1 TICAM2 TIMM13 TK1 TLN2 TLR4 TLR9 TM7SF2 TMC6 TMC8 TMEM100 TMEM102 TMEM119 TMEM150B TMEM18 TMEM184B TMEM204 TMEM219 TMEM256 TMEM63B TMEM70 TMEM79 TMOD2 TMUB1 TNF TNFRSF11A TNFRSF14 TNFRSF1B TNFRSF8 TNFRSF9 TNFSF11 TNFSF12 TNFSF13 TNFSF15 TNFSF8 TNIP1 TNKS TNNC1 TNNI3 TNNT1 TOB1 TOMM5 TOMM6 TOP2A TP53 TP63 TPM3 TPSAB1 TPSB2 TPSG1 TRAF3 TRAPPC1 TRAPPC2L TREM1 TREM2 TREML1 TRIM25 TRIM32 TRIM33 TRIM37 TRIM38 TRIM46 TRIM54 TRIM8 TRIP13 TRPM4 TRPM7 TSPAN2 TTC28 TTLL1 TTLL4 TYK2 U2AF2 UBAP2L UBE2D3 UBE2I UBE2N UBE2W UBE3B UBL7 UBQLN4 UBTF ULK3 UMOD UNG UQCRB USP19 USP32 USP4 USP49 UXS1 VANGL1 VCL VDAC3 VDR VEGFA VGLL4 VHLL VMP1 VPS33A VPS33B VSIR WARS1 WARS2 WBP11 WBP1L WDHD1 WDR35 WFIKKN1 WFIKKN2 WHRN WLS WNT10A WNT3A WNT5A WNT7A WNT9A WWOX WWP2 XBP1 XPO5 XYLB YIPF1 YKT6 YPEL2 YPEL3 YY1 ZBED4 ZBED6 ZBTB35 ZBTB46 ZBTB7B ZC3H11A ZC3H11B ZDBF2 ZDHHC11 ZDHHC11B ZFAND2B ZFPM1 ZG16 ZMYND8 ZNF142 ZNF318 ZNF469 ZNF629 ZNF638 ZNF721 ZNHIT2 ZRANB1 ZSCAN2
Column: 41586_2025_8771_MOESM3_ESM.xlsx-ST13-Unnamed_32

Genes (755): AAK1 AARS1 ABCB9 ABCE1 ACAN ACP2 ADAM23 ADAR ADARB1 ADCY3 ADD2 ADGB ADGRB1 ADK ADORA1 AFF3 AGAP3 AIF1 AIP ALDH1A2 ALPL AMN AMPH AMT ANK1 ANKRD11 AOC1 AP3D1 AP3M2 AP4E1 APEH APH1A APOE ARAP3 ARC ARHGEF2 ARID3B ARL3 ARNT ARPC5 ARPP21 ASIC3 ASPNAT ASTN1 ATG4B ATG7 ATG9B ATOH7 ATP1B2 ATP1B3 ATP6V1B1 ATP8A2 B9D2 BAG5 BAG6 BAIAP2L2 BAIAP3 BAX BBS1 BCAN BCL7A BLOC1S5 BMI1 BMP2 BMP6 BMPR1B BORCS7 BRD1 BRD2 BRIP1 BSN C1QL1 C2CD3 CABP2 CABP4 CACNA1G CACNA1H CACNA2D3 CAD CADM1 CADPS2 CAMK2A CAMK2B CAMTA1 CANX CARD10 CARM1 CARNS1 CAST CCDC66 CCDC88A CCDC92 CCKAR CCP110 CCR7 CDC42 CDC50A CDH23 CDK5 CDK6 CDK8 CDKN2D CENPA CEP250 CEP41 CERS1 CERS2 CERS6 CFAP97D1 CFL1 CHCHD1 CHMP1A CHRD CHRNA3 CHRNA4 CHRNA5 CHRNA6 CHRNB1 CHRNB2 CHRNB4 CHRNG CHST10 CHST3 CIB2 CKB CLCF1 CLCN2 CLCN6 CLCN7 CLEC16A CLIC5 CLK2 CLN6 CLOCK CLPTM1L CNIH2 CNNM2 CNOT9 CNTFR COBL COL10A1 COL11A1 COL18A1 COL2A1 COQ8A CORO1C CPEB4 CPLX1 CRB2 CRHR1 CRIM1 CRLF1 CRTC1 CSDE1 CSF1R CSK CSNK2B CTBP2 CTSF CTSK CXADR CXCR2 CYB5D1 CYBA CYP11A1 CYP11B1 CYP19A1 CYP27A1 CYTH1 CYTH2 DAG1 DAO DAXX DBN1 DBNL DDC DDIT4 DENND1A DGKE DGKG DLG4 DLG5 DLGAP4 DLK2 DLX5 DLX6 DMXL2 DNAI1 DNAJB12 DNAJC5 DNM2 DNMT1 DNMT3A DOC2A DPH1 DPP3 DPYSL2 DPYSL5 DRAXIN DRC1 DRC4 DSP DUSP1 DVL2 DYM EBF2 ECE1 ECEL1 ECRG4 EEF1A2 EEF1D EFHD1 EFNA3 EFNB3 EFR3B EGFLAM EGR2 EHBP1L1 EIF2B4 EIF2B5 EIF4E2 EIF4G1 ELFN2 ENAH ENHO ENPP1 EPHB3 EPRS1 ERBB2 ERBIN ERC2 ERCC1 ERCC2 ERG ERLEC1 ESR1 ETV5 F12 FAM53A FAM53B FBLN1 FBN2 FBXO2 FES FEV FEZF1 FGF21 FGFR3 FGFRL1 FKBP8 FOLH1 FOSB FOXC1 FOXF2 FOXN4 FOXP2 FOXP4 FRS2 FST FUBP1 FURIN FUT8 FXR2 FZD2 GABRD GAK GALT GBA1 GBX1 GCH1 GDAP1 GDF15 GDF6 GDF7 GFAP GFPT1 GHR GHRH GIGYF2 GJC1 GJC2 GKN2 GLDN GLT8D1 GMFB GMPPA GNB1 GNG13 GNG7 GNL3 GNPTG GNRH1 GPR139 GPR4 GPRIN3 GPX1 GPX3 GRIP1 GRM4 GRN GUCY2D GYS1 HAPLN2 HAX1 HBP1 HCN3 HCRTR2 HDC HERC3 HES5 HFE HHIP HIC1 HIP1R HIRIP3 HLA-DOA HLA-DQB1 HMGA2 HMGN1 HMGXB3 HMX2 HMX3 HOXB1 HOXB2 HOXB3 HOXB5 HOXB6 HOXB8 HPDL HSPG2 HYDIN ICAM5 IDUA IFT140 IFT172 IHH IL20RB IL34 IMMP2L IMPG1 INKA1 IP6K1 IP6K3 IQSEC1 IREB2 ISYNA1 ITGB2 ITGB3 ITPR3 KAT6A KCNE3 KCNIP1 KCNK3 KCNMA1 KCNMB4 KCNN3 KCNQ2 KCTD13 KDM2A KDM2B KDM6B KDR KIF13A KIFBP KLC1 KRIT1 LAMB2 LAMC1 LANCL1 LAPTM4A LBR LDB1 LDLR LEMD2 LETM1 LGALS1 LGALS3 LIFR LMNA LMNB2 LMTK3 LMX1B LPCAT1 LRFN4 LRP2 LRP8 LRSAM1 LTAP1 LTBP1 LYNX1 MAD2L2 MADD MAGOH MAML2 MAN2C1 MANBA MAP2K1 MAP3K13 MAPK3 MAPK6 MAPK9 MAPT MDFI ME1 MED23 MED24 MEF2D MEGF11 MEIS1 MFN2 MICAL2 MICU1 MKLN1 MLC1 MLLT10 MMACHC MMP24 MOCS2 MPHOSPH9 MPI MPP3 MPV17 MPV17L2 MSI2 MSRB3 MTERF4 MTHFR MTMR2 MTMR9 MUTYH MYD88 MYO5A MYO6 MYZAP NAPEPLD NCOA1 NCOA6 NCOR2 NDFIP1 NDRG3 NDST1 NEGR1 NES NEURL4 NF1 NFIA NFKB1 NGEF NGF NHLH2 NHLRC1 NKX2-1 NKX2-8 NLGN2 NME1 NMNAT2 NOG NOS3 NOTCH2 NOVA2 NPAS4 NPM1 NPPC NR1D1 NR3C1 NRP2 NTF4 NTN5 NTRK1 NUP50 OAT OPA3 OPRL1 ORAI1 OTOF PACSIN1 PACSIN2 PAFAH1B1 PANX2 PARK7 PASK PAX5 PAX9 PBRM1 PCCB PCDH9 PCNT PCSK1 PDCD1 PDCL PDE6A PDE6B PDE8A PDGFRB PEDS1 PELO PER3 PEX1 PEX10 PHF21B PHGDH PICK1 PIGN PIK3R1 PITX3 PLA2G6 PLAT PLEC PLEKHA5 PLEKHM1 PLOD1 PLXNB2 PLXNC1 POLB POLE3 POLG POMC POMGNT1 POMGNT2 POR PPARD PPFIA3 PPIP5K2 PPM1G PPP1R9A PPP3R1 PRDM5 PRKACB PRKCD PRKN PRRC2A PRRT2 PRSS56 PSAP PSEN2 PSMG1 PTCH1 PTDSS1 PTHLH PTPN12 PTPN9 PTPRO PTPRZ1 PTRH2 PYCR2 PYGO2 PYY QKI RAB28 RAB3A RABGAP1 RAD9A RAF1 RAPGEF3 RAPSN RASGRF1 RAVER1 RBL1 RBL2 RBM12 RBM22 RBPJ RDH13 RELA RELN RER1 RERE REST REXO1 RGL1 RGMA RGS14 RHOA RIN1 RLBP1 RNF180 RNF7 RP1L1 RPE65 RPGRIP1L RPL10A RSPH9 RTEL1 S1PR2 S1PR5 SALL3 SALL4 SBF2 SC5D SCAMP5 SCG3 SCRIB SCYL1 SEMA4A SEMA6A SEMA7A SENP1 SENP2 SERPINF1 SERPINF2 SETDB1 SGCE SHC1 SHISA2 SHISA7 SKI SLC12A2 SLC12A7 SLC19A3 SLC1A1 SLC20A2 SLC25A13 SLC26A4 SLC26A5 SLC29A1 SLC2A4 SLC2A8 SLC30A10 SLC30A3 SLC31A1 SLC40A1 SLC44A2 SLC6A1 SLC6A3 SLC6A7 SLC7A5 SMARCA4 SMG5 SNAI1 SNAP91 SNRNP70 SNX13 SORL1 SOX10 SOX9 SP2 SPAG17 SPAG6 SPG7 SPI1 SPRY2 SPTB SPTBN2 SQSTM1 SRD5A3 SRR SSR2 SST STAU2 STK16 STK25 STK36 STK39 STRBP STUB1 STXBP1 STXBP5 SUFU SULF2 SV2B SYN2 SYNE1 SYNGAP1 SYNPO SYT5 TAAR1 TAF8 TBX10 TBX18 TBX21 TBX6 TCF20 TCF4 TCOF1 TCTN2 TEAD1 TECTA TENT5C TET1 TFAP2B TFAP2D TGFB1 THRA TKT TLCD3B TLR4 TLX3 TMED2 TMEM175 TMEM176B TMEM184B TMEM59 TMEM63B TMEM70 TMOD2 TMUB2 TNC TNF TNFRSF1B TNKS TNNC1 TP53 TPM1 TPPP TRAPPC2L TREM2 TRIM32 TRIM33 TRIM37 TRIOBP TRPM7 TSPAN2 TTC28 TUBB3 TULP1 UBAP1 UBE3B UBQLN4 UBTF UCN UNC5A UNC5C UNG USP50 VAC14 VANGL1 VAX2 VCL VDAC3 VDR VEGFA VIT WARS2 WBP11 WBP1L WDR81 WDR91 WHRN WLS WNT3A WNT5A WWOX XBP1 XPO5 XYLB YIPF5 YPEL2 YY1 ZBTB5 ZC3H11A ZDHHC24 ZEB2 ZGPAT ZNF365 ZNRF3
Column: 41586_2025_8771_MOESM3_ESM.xlsx-ST13-Unnamed_33

Genes (15): CEBPB EGR1 FOXP1 MAF MECOM PAX5 POU1F1 POU3F2 POU5F1 PRDM1 RREB1 SIX5 TCF12 VDR YY1
Column: 41586_2025_8771_MOESM3_ESM.xlsx-ST14-Supplementary_Table_14_Enriched_TF_motifs_with_effector_gene_overlap

Genes (46): BCL2L10 BCL3 BCL6B BCL7A CEBPB EGR2 ESR1 ETS2 EVI2A EVI2B FOXA3 FOXC1 FOXF2 FOXN4 FOXO1 FOXP2 FOXP4 MAFA MAFF MEF2C MEF2D NFKB1 NFKB2 NFKBIE NFKBIL1 NKX2-1 NKX2-5 NKX2-8 NR3C1 PAX5 PAX9 POU5F1 POU5F1B PRDM4 PRDM5 PRDM7 RREB1 SIX5 SOX7 TCF19 TCF20 TCF23 TCF25 TCF4 VDR YY1
Column: 41586_2025_8771_MOESM3_ESM.xlsx-ST14-Unnamed_3

Genes (32): ADO APOE BMP6 CLIC5 ERG ESR1 FAM167A FOXO1 FOXP2 GMDS KCNN3 LMNA MDFI MEF2C MLXIP NF1 NKX2-5 NR3C1 PAX5 PAX9 PEDS1 PLEC PRDM4 PRDM5 SLC39A8 SUFU TCF20 TCF4 TNFSF13 TRIOBP USP8 YY1
Column: 41586_2025_8771_MOESM3_ESM.xlsx-ST14-Unnamed_5

Genes (829): AAGAB ABCB9 ABCF3 ABHD14A ABHD14A-ACY1 ABHD14B ABHD2 ABTB3 ACIN1 ACOX3 ACSS2 ACTN3 ACY1 ACYP2 ADAM15 ADAMTS6 ADK ADM ADO AGBL5 AGER AHNAK AKR1D1 ALAD ALDH3B1 ALKBH1 AMPD3 ANAPC11 ANAPC16 ANGPT2 ANKRD13D ANKRD18B ANKRD7 ANKRD9 ANKS1A ANO6 ANTXR1 ANXA7 AP1M2 AP2M1 APOM ARAP1 ARHGAP12 ARHGDIB ARHGEF38 ARID1A ARID5B ARL14EP ARL15 ARL5B ARL6IP4 ARPC1A ARPC5 ART4 ASB8 ASCC1 ASRGL1 ASTN2 ASXL2 ATF4 ATG16L2 ATG7 ATOH8 ATP2B1 ATP5F1D ATP6V1D ATP6V1G1 ATXN1 AUP1 B3GALT4 B3GNT5 BAG5 BAG6 BAIAP2L1 BANP BARX1 BBC3 BCAP29 BCAT1 BCL2L2 BCL2L2-PABPN1 BCL9 BHLHE40 BLM BLOC1S5 BMAL1 BMI1 BMP4 BMP6 BNC2 BPTF BRD9 BRIX1 C10orf105 C12orf60 C19orf44 C1orf21 C5orf22 C6orf47 C9orf43 CACNB1 CALR3 CAMK2G CAMTA1 CAND2 CAPRIN2 CAST CAV2 CBARP CBX1 CBX7 CCDC170 CCDC184 CCDC6 CCDC61 CCDC71L CCDC8 CCDC82 CCDC97 CCNT1 CCPG1 CCT4 CDC14B CDC37L1 CDC50A CDCA2 CDH23 CDH24 CDK14 CDK2AP1 CDK5RAP3 CDK6 CDKN2D CEBPB CELSR1 CEP250 CEP57 CFAP161 CFAP251 CFAP65 CFLAR CGAS CHD1 CHRNB2 CHST3 CIMAP1B CIMAP1C CIMIP6 CIRBP CIZ1 CLEC18C CLIC5 CLK3 CLOCK CLTC CNRIP1 COG5 COL27A1 COL2A1 COL3A1 COL5A2 COL7A1 COLGALT2 COMMD1 COMMD3 COMMD3-BMI1 COMTD1 COPZ2 COX5A COX7A2 CRADD CREB3L2 CREB3L4 CRIM1 CRIP1 CRIP2 CRTC2 CSNK1E CSNK1G3 CSNK2B CSRNP1 CTCF CTNNAL1 CUL2 CUX1 CYB561D2 CYP26B1 DALRD3 DAO DAPK1 DCAKD DCST1 DCTN3 DCTN6 DDI2 DDIT4 DENND5A DHRS3 DIDO1 DLEU7 DMAC2L DMPK DNAAF10 DNAH2 DNAJB11 DNAJB12 DNAJB5 DNAJB6 DNAJC21 DNAJC5 DNAJC5G DNM1 DOC2A DOK1 DRG1 DROSHA DSE DUS4L DUSP13B DVL3 DYNC1I1 DYRK1A DYRK1B DYSF E2F7 EBF2 EDEM3 EGFLAM EGR2 EHBP1L1 EHD2 EIF2B5 EIF2S1 EIF4A1 EIF5B ELL2 ELL3 ELOVL5 EMILIN1 ENAH EPAS1 EPS8 ERCC1 ERCC6L2 ERP27 ERP29 ERRFI1 ESR1 FAAP20 FADS1 FADS2 FAM171A2 FAM180A FAM53B FAM76B FAM89B FANCC FARS2 FBL FBXL13 FBXL17 FCGR2A FEM1B FGD4 FGF1 FGF11 FGFR3 FIP1L1 FLAD1 FLOT1 FOCAD FOXC1 FOXO1 FOXP2 FRK FRMD8 FRS2 FTO FUT8 GABRA4 GADD45B GAREM1 GARNL3 GDF5 GET1 GGA1 GGT7 GID8 GLIS1 GLIS3 GMDS GNG7 GNS GPANK1 GPATCH8 GPHN GPRC5A GPSM3 GPX4 GRN GSN GSTCD GTF2A1 GULP1 GZF1 H1-2 H2AC6 HACL2 HAUS3 HAUS8 HDAC7 HDGFL2 HDGFL3 HIF1A HINT1 HIRIP3 HK1 HLCS HMGN4 HNRNPUL1 HOOK2 HOXB7 HOXB8 HRH1 HSD17B12 HSP90AB1 HSPA1A HSPA1B HSPA1L HSPA5 HSPA6 HTRA2 ICAM1 IER3 IFRD1 IGF2BP2 IGFLR1 IHH IL1R1 IMPDH2 INO80E INSR INTS12 IPO7 IQCH IQGAP1 IQSEC1 IQUB IRX3 IRX5 ISOC1 ITGA1 JADE1 JMJD1C JRKL JSRP1 JTB JUNB KANK1 KANSL2 KAT2B KCNMA1 KCNMB4 KCNN3 KDM4B KDM6B KHK KIF12 KIF24 KLF16 KLF4 KLHL21 KLHL24 KMT2B KPNB1 KRI1 L2HGDH L3MBTL2 LAMA3 LBH LEPROTL1 LGALS3 LHPP LIME1 LIN37 LMAN1 LNX1 LOXL3 LPIN2 LRRC28 LRRC37A3 LRRC46 LSR LTBP1 LTBP3 LYRM7 M1AP MACIR MAGEF1 MAML2 MAP2K7 MAP3K11 MAP4K3 MAPRE3 MATN3 MATN4 MBNL1 MCF2L2 MCPH1 MDM2 ME3 MED13 MED24 MEGF10 MERTK MESP1 MGP MICU1 MIDN MIEF1 MIIP MKRN2 MKRN2OS MLXIP MOCS2 MORN1 MRNIP MRPL10 MRPL14 MSL2 MTAP MTMR14 MTMR2 MTO1 MTPN MTUS1 MVB12B MXD4 MYMX MYO1D MYO9B MYOC MYORG MYOZ3 NAA40 NANS NCAPH2 NCKAP5 NCOA7 NDC1 NDST2 NDUFAF3 NDUFS8 NEBL NELFA NELFE NFATC1 NFE2L1 NFIB NFKBIE NFX1 NGF NIBAN1 NIPA2 NIPBL NLGN2 NMB NMD3 NMT1 NOB1 NOG NPB NPRL2 NR2F6 NREP NSMF NSUN6 NUDT2 OAZ1 OAZ2 ODR4 OGFOD2 OS9 OSBPL10 OSMR OST4 OTUD1 P3H2 P4HA1 P4HB PALM2AKAP2 PAM PAPPA PARK7 PARP16 PBX2 PCBP4 PCNX3 PCNX4 PCOLCE2 PCTP PCYT2 PDE8A PDZD2 PEDS1 PEDS1-UBE2V1 PELI1 PELO PER1 PER3 PEX13 PEX26 PEX5 PFKM PHF13 PIAS1 PIGB PIK3R1 PIM3 PIP4K2A PIP5KL1 PITPNM2 PITX1 PKD1 PLAU PLB1 PLCL2 PLEKHG2 PLEKHH2 PLEKHJ1 PLOD2 PLPP6 PLSCR3 PLXDC2 PLXNC1 PNO1 PNPLA7 PNPLA8 PNPO PNRC1 POLE3 POLN POT1 PPA2 PPAT PPFIBP2 PPP1R3B PPP1R3E PPP2R1A PPP3CB PPP3R1 PRDX2 PRKACB PRRC2C PRSS3 PSENEN PSMD5 PSMD9 PSME4 PTGR1 PTK6 PTPN3 PTPRJ PUS10 PUS7 PXDC1 QRICH1 QTRT1 RAB11A RAB11FIP5 RAB18 RAB31 RAB6A RABGAP1 RAD1 RAD23B RAI14 RALGDS RALGPS1 RANBP6 RARB RASA2 RASSF1 RBFA RBFOX2 RBM22 RBM4B RBMS1 RBPJL REEP3 RER1 RERE RERG REXO1 RFESD RFX3 RGL1 RGMA RIC8B RICTOR RILPL2 RING1 RINT1 RNASEH2A RNF11 RNF130 RNF182 RNF4 RNF5 RORA RPGRIP1L RPL18 RPL19 RPL32 RPLP1 RPP25 RPP25L RPS18 RPS19BP1 RPS24 RRAS2 RTEL1 RTN4 RUNDC3A RUNX2 RYK S100A10 SAMD4A SAMD8 SANBR SBF2 SCAMP2 SCAMP5 SCRN2 SCUBE3 SCYL1 SDC1 SEC11A SELENOO SEM1 SENP1 SENP3 SERF2 SERTAD2 SETX SF3A2 SGMS1 SGPP1 SH3BP5 SIPA1 SIRT7 SIX5 SKI SKIC2 SLC17A5 SLC1A1 SLC25A13 SLC25A39 SLC25A45 SLC28A1 SLC29A1 SLC29A3 SLC2A3 SLC2A4RG SLC30A3 SLC35B2 SLC39A1 SLC39A10 SLC39A14 SLC41A3 SLC44A2 SLC44A3 SLC45A1 SLIRP SLMAP SMAD3 SMAD6 SNRPC SNX11 SOCS2 SOX5 SOX6 SOX9 SP2 SP6 SPAG6 SPAG9 SPATA13 SPATA6L SPHK2 SPMIP6 SPOUT1 SPRY4 SPTBN1 SRD5A3 SSBP2 SSH1 SSH3 SSUH2 ST6GALNAC4 STAC2 STAP2 STARD10 STARD5 STAT3 STC2 STK11 SUPT3H SUSD5 SUSD6 SWT1 SYNE1 SYNPO TAF11 TARS2 TBC1D5 TBC1D9B TBCCD1 TBK1 TBX18 TEAD1 TEDC1 TERF2 TEX10 TFAP2A TGFB1 TGFB2 THADA THAP2 THAP3 THRA THSD1 TM4SF1 TMEM102 TMEM106C TMEM116 TMEM130 TMEM151B TMEM214 TMEM256 TMEM63A TMEM63B TMPRSS9 TMTC2 TNC TNFSF12 TNFSF12-TNFSF13 TNFSF13 TNIP2 TPR TRABD TRAF1 TRAPPC9 TRIM13 TRIM26 TRIM37 TRIM54 TRIM8 TRIOBP TRIP13 TRMT1L TRMT44 TRRAP TSC22D2 TSEN15 TSPYL4 TTC23 TTC32 TTLL7 TUBA8 TWF1 TXNDC5 TXNDC9 TXNL4A TYMP U2AF1L4 UBAP1 UBAP2 UBE2Q1 UBE2R2 UBP1 UCKL1 UHRF2 ULK3 UNC5B UQCC1 UQCRC1 USF2 VCL VEGFA VGLL4 VPS52 WASL WDR35 WDR43 WDR6 WDR73 WEE1 WNT3 WWP2 WWTR1 YEATS4 YWHAH ZBTB38 ZBTB46 ZBTB7B ZCCHC14 ZDHHC11 ZDHHC24 ZFC3H1 ZFP36 ZFP36L2 ZFYVE28 ZMYND10 ZNF143 ZNF174 ZNF324 ZNF365 ZNF367 ZNF407 ZNF426 ZNF512B ZNF532 ZNF592 ZNF619 ZNF846 ZNRD2 ZSCAN2 ZSCAN32
Column: 41586_2025_8771_MOESM3_ESM.xlsx-ST17-Unnamed_3

Paper: PMC12119359 (part 2 of 3)
